Gene lists read by software from the paper's tables and supplementary files (Rummagene). Names were converted to human gene symbols, whatever the organism studied; row order is not kept.

Genes (8): ALK, ROS1, MET, MAP3K8, NTRK1, BRAF, HRAS, RET
Column: fonc-12-889223.nxml--Unnamed_0
Caption: for the sequencing of a growing number of Spitz lesions, uncovering relevant mutational profiles **(Table 3)**  Genomic Characteristics of Spitz TumorsHRASBRAFROS1NTRK1ALKMETRETMAP3K8

Paper: PMC9209745
